Paper: PMC12516233
Source: Rummagene, which extracts columns of genes from supplementary tables. Genes are given as human symbols even where the study used another organism, and not in the table's order.

Column: JCMM-29-e70611.nxml-TABLE_1-Gene
Genes (12): ATOX1 ATP7A ATP7B COX11 DLAT FDX1 LIAS LOX SCO1 SCO2 SLC46A3 STEAP4
